Source: Rummagene, which extracts columns of genes from supplementary tables. Genes are given as human symbols even where the study used another organism, and not in the table's order.

Genes (7): ALKBH5, FTO, IGF2BP1, METTL14, METTL3, YTHDF1, YTHDF2
Column: 13578_2025_Article_1368.nxml-Table_1-Name

Genes (5): ALKBH5, FTO, METTL3, YTHDF1, YTHDF2
Column: 13578_2025_Article_1368.nxml-Table_2-M6A_regulator

Paper: PMC11846233
